Gene lists read by software from the paper's tables and supplementary files (Rummagene). Names were converted to human gene symbols, whatever the organism studied; row order is not kept.

Genes (220): MRPL30 EEF1A1 MRPL27 MRPL34 RPL22 MRPL16 RPL27 MRPS5 RPL9 RPL41 EIF3C RPS10 RPLP1 EIF3L RPL17 MRPS2 RPLP0 MRPL22 EIF4E3 AGO3 MRPS18C RPL28 RPL29 MRPS25 RPS15A EIF3I EIF5 RPS15 RPS9 RPS18 RPS16 EEF1G EIF2S2 RPS27A MRPS14 EEF1A2 MRPS11 EIF3D MRPS21 AGO4 RPL19 MRPL36 MRPS17 MRPL23 RPL10A RPS11 AGO1 EIF3E EIF2AK3 MRPS30 RPL39L EEFSEC RPS3A RPL10 MRPL52 RPL3 RPS23 RPLP2 MRPS7 EIF3F RPS6 EIF2S3 EEF1E1 MRPL15 MRPS16 EEF1B2 RPS6KA4 MRPS34 RPS7 EIF2AK1 MRPL32 EIF3J MRPL54 RPL36A EIF1AX EIF2AK2 RPS6KA6 RPS21 MRPL42 MRPL21 MRPL50 MRPL47 EIF4A1 RPL21 EIF3K MRPL28 RPL23 EIF5B EIF2B3 MRPL4 EIF4E2 MRPS22 MRPS18B RPS6KA2 RPS14 MRPL38 EIF3G RPL37 RPL7L1 RPS6KB2 RPS13 MRPL44 MRPL18 RPL26L1 RPS25 RPS28 RPL30 RPS8 RPL22L1 EIF4EBP2 RPS6KA3 EIF2AK4 RPS17 EIF2B4 MRPL19 RPS24 RPS6KA1 EIF2B5 RPS2 RPS6KC1 MRPL46 RPL36 RPL12 MRPS28 EEF2 MRPL33 MRPL14 RPL18 MRPS26 EIF2B1 RPL10L RPS3 MRPS31 MRPL43 EIF3A RPL35A EIF4B MRPS10 RPL5 RPL4 RPS20 MRPL3 RPL24 RPS19 RPL36AL RPS27L MRPL39 RPL23A EEF1D MRPL12 KGD4 EIF4ENIF1 MRPS23 MRPL9 MRPL37 RPS5 MRPL20 MRPL49 EIF2S1 EEF2K RPL3L MRPL1 RPS6KA5 RPL13 AGO2 MRPL40 EIF5A MRPL17 RPS12 MRPS12 EIF4EBP1 RPL8 MRPL10 RPS29 RPL32 RPL7 RPL13A RPL11 EIF4E RPL31 MRPS24 MRPL13 EIF3B MRPS15 MRPL24 RPL6 MRPS6 MRPS27 RPL14 RPS4X MRPL48 RPS27 MRPS9 EIF4A2 EIF4G3 RPS6KB1 EIF1 RPL35 MRPL35 MRPL45 MRPL55 RPL7A EIF4G1 RPL39 MRPL53 RPL37A EIF2B2 EIF4G2 RPL38 MRPS35 MRPS33 MRPL2 EIF3H MRPL41 MRPL51 EIF5A2 MRPS18A MRPL11 RPS6KL1 RPL15
Column: bjh0142-0057-s1.xls-Sheet1-GENE_SYMBOL
Caption: common with Gazda et al (2006b). The full dataset is available as Supplementary Information (**Table SI**)  Spreadsheet containing the expression ratios of all 579 probe sets for ribosomal- and translation-related genes, for all the patients and controls included in the study

Genes (38): EEF1A1 EEF1D RPL4 RPL17 RPS23 RPS9 EIF3D RPS15 RPS21 EIF4EBP3 RPL35A RPL38 RPL3 EIF3K RPL12 MRPL22 EIF2A RPL22 RPL13 EIF2AK3 RPL22L1 EEF2 RPL14 RPL31 RPL7A RPL28 EIF3L RPS27L EIF4B RPL7 MRPL19 RPL37 EIF3E RPS14 RPS27 MRPL27 RPS17 RPL13A
Column: bjh0142-0057.nxml--Gene_symbol
Caption: normal karyotype, and healthy control groups, with four probe sets mapping to chromosome 5q (**Table I**)  The significant differentially expressed probe sets between MDS patients with 5q− syndrome, MDS patients with RA and a normal karyotype, and healthy controls. Probe sets are ranked by decreasing P-value after adjustment for multiple testing. Genes in bold are common with Gazda et al (2006b). The full dataset is available as Supplementary Information (Table SI)RPS27LEIF4EBP3RPS14MRPL22RPL35AEIF2AEIF3KRPL3RPL22L1RPL28EIF3EIPEEF1A1EIF3DEEF1DRPS9RPL7RPL22RPL31EIF2AK3RPL37RPS21RPL14RPS17RPS15RPL12RPL13MRPL19MRPL27RPL4EIF3ERPL13AEIF4BRPL17RPS23RPS27RPL38EEF2RPL7A

Paper: PMC2440427
